Gene lists read by software from the paper's tables and supplementary files (Rummagene). Names were converted to human gene symbols, whatever the organism studied; row order is not kept.

Genes (1399): MS4A18, PIK3C2G, SMR3A, ATXN2L, POM121L12, HES4, AKAP1, SIPA1L2, GOT1L1, PRRC2B, ISG20L2, PAPLN, SNCB, NOTCH4, M6PR, IFNLR1, DBT, GPR153, SLC30A10, FOXRED2, RIC8A, DIAPH2, C1orf74, FHDC1, SPAG1, EIF3B, MAMLD1, EPRS1, MRPS6, SYNPR, SPTAN1, RRAD, ZNF579, SPRR1A, NAPG, TTC4, ZNF714, SCGB2A1, ATRX, PCDHGA3, FAM110A, USH1C, TPSG1, ZNF20, TCHH, HCLS1, ARNT, CCDC15, ADAM30, ZNF641, WT1, H2BC9, OTP, SEMA4A, EPN2, AIPL1, NEFL, NEO1, HDAC6, ZNF816-ZNF321P, HDAC7, CLEC11A, SNAI1, SMPDL3B, TMPPE, REG3A, SLC6A12, FAM234A, CIROZ, ZNF263, CROCC2, ABCA8, METTL16, CFTR, ZFTA, ACTBL2, VWA8, SLC16A9, ZNF780A, GBX2, GAD2, RNF123, MED12L, TLE3, NALCN, VPS13A, BHLHE22, TMEM39B, LRRC66, GAB4, ALOX15, COL11A1, CCDC89, EXOC6B, ACTR2, IDH3A, PTGES2, ANKRD17, TMC7, CFAP119, ZNF845, GPRASP1, SNTG1, TMEM247, TGM7, NPNT, AP1B1, PRSS48, TIAM2, CBLB, ITPRIP, ZNF878, METTL18, ZNF337, SETD1B, PPHLN1, NLRC3, RGR, PRG4, UBR1, GLDC, NRAS, PPP1R15A, PCDH17, TRAIP, NUP54, ZMIZ1, PPP1R3E, RASSF5, PSD3, CD36, IRS4, ICOSLG, RAB24, DNAAF2, WNT7A, CCDC93, NDUFS1, ADAM29, MACIR, PTPN11, BRD4, HYOU1, VPS13D, ZSCAN31, PRRG3, FBXO31, SMOC2, ATM, CFAP57, MMRN1, DCP1B, SAGE1, HIPK2, BARHL1, TLDC2, SCN7A, FANCG, NDC1, UNC45B, KIFC1, PRMT8, KIT, ZFHX4, FAM171A1, LGALS13, CPSF3, EMC1, CEACAM6, RASGRP4, NEURL1B, APLP1, TMPRSS13, ABCC8, HOOK2, VTN, FAM186A, ZNF564, BAHD1, YTHDC2, UNC5D, PMEPA1, TGM1, SPIRE2, PRSS23, ATP6V1A, NGDN, ZNF708, PRB3, ZNF85, LTBP3, GUCY2F, TAF7L, SGO2, SF3A2, TM6SF1, IGSF3, KLK9, CD55, EFNA3, ZNF44, CXADR, EBNA1BP2, NCR3, CCER1, ZNF563, ZNF880, BIRC3, ZNF3, BTAF1, TMEM132A, AHI1, CBY1, CFAP157, LARP1B, USP4, MLYCD, PPM1E, MYH2, NIBAN3, BRD10, SQOR, RNF212, ZNF850, NELFCD, IL1R1, MROH8, ARMC9, VN1R4, PAPPA2, FAAP100, HLX, PATZ1, ACOT8, TMEM94, SLCO1C1, CTRB1, TBC1D32, DNMT3A, SNCAIP, PLIN1, OSMR, PFKFB3, CACNA1F, SH2B2, FOXP2, LRRC70, MYH4, GRM1, PLEKHA6, EME1, FOXD3, CSF3R, TRPM2, KDM5A, TAF15, SGCA, SCARA5, CCDC83, GAPVD1, TGFB1, WDR86, FLRT3, KDM6B, BTN2A2, NCKAP5L, HERC1, SASH1, GAS2L2, INAVA, TSPO2, MED13L, RPGRIP1, SPOCD1, IFI44, RUSC2, PPWD1, ZNF429, WDR74, MNS1, UQCRH, CDYL2, ADGRL4, TPT1, NBEA, OSBPL10, ZNF431, RAG1, CDIP1, PCDHA10, FZD8, AKAP12, IMMT, LCE1A, IKZF3, IGFBP6, RUNX1, ZNF454, TSPAN10, TAAR5, EMG1, AIFM2, SPN, PHLPP1, IGDCC3, PTPRQ, SLC22A9, C11orf52, RAD21, NRK, ZNF780B, TMTC2, ANKS1B, BCL7B, SYT13, CCDC86, SIM1, SORBS2, TDRD15, TEAD2, CFAP97, NME7, PITX1, FBF1, CEP250, GPR108, LRP1, CHPF, PCDHAC1, TCL1B, ZNF28, SEPTIN3, THSD7B, GTF2IRD1, GRK6, JAK2, ITGA2, SEC11A, GADL1, FXYD3, ZNF831, TM2D2, HECTD4, NCAM1, SH3BP5, LEO1, MAGEE1, OTUD7B, DDIAS, PRSS12, LLGL1, ZNF548, IDH2, NALF1, GPCPD1, SFMBT1, DYRK1B, METTL23, KDM6A, SLC5A10, FOXA1, TPRX1, FAM174A, GRID2IP, RPS18, ARSI, UTRN, PLEC, CBY2, USP15, INSYN2B, ZNF345, IGSF10, TP53, ZNF83, SERPIND1, HIVEP3, RAC2, WNK2, USP10, JARID2, COL7A1, ZNF430, H1-8, RIMOC1, UGGT2, IRAK3, TRPC3, TAFA5, OSBPL7, ADCY1, INO80D, TXNDC2, PHF6, BEAN1, YLPM1, INSRR, KLRC1, MAP6, ZNF546, METTL13, SLITRK4, IQGAP1, ZNF92, SHE, SH2B3, C12orf56, TNFRSF21, ZNF254, CCDC33, MAPKBP1, SCN9A, RIMS1, SRCAP, TRRAP, EGLN1, SPAG8, DIP2A, BCAM, HYCC2, FAABTP, PCDH1, TIGD7, A2ML1, CDKL5, PRKD1, ADCY9, GLP1R, GNAS, CTTNBP2, OTUD4, WNK4, RPL19, FCRLA, SAAL1, CDK8, MYH10, PDE9A, ENPP5, ANGEL1, MCOLN3, PTEN, DENND2B, COL2A1, L3MBTL1, GREB1L, SPATA46, ZNF136, TAF1L, AP2A1, ZNF264, NCOR2, SRRM5, RIT1, CCSER2, KRAS, ZNF432, PYGO1, C14orf93, ZNF613, PKD2L1, CFAP52, ALDH16A1, ZNF93, C2, LMCD1, EPHA3, ZNF14, NBN, RTN2, GAL3ST2, IFT57, KDR, SYNJ2, PKDCC, C15orf40, TNXB, PCDHA4, ZNF257, TYR, PLA2G6, JMJD8, GATA2, CPS1, FAM171B, TAF4B, CCDC8, ODAD1, ZRSR2, ZNF436, MAD1L1, JCAD, ELL, ZNF626, SZT2, PCDHA12, ROBO2, GCNA, KDM3B, ZNF433, STK39, TPK1, FOXE1, TSPAN16, ALDH8A1, MAPT, KIF14, TDG, SLC2A4, LONP2, EIF3H, ADAMTS8, FAAP20, ANGPTL5, BRPF1, ANK3, KCNA5, POU4F2, KANSL3, SAMD3, CARS1, OIT3, EZH2, ZNF585A, DGAT1, TP53BP1, ZNF829, ZBTB16, ZNF468, CCDC42, KNOP1, KMT2A, CRYGD, TLN2, ATR, NSG1, RNF169, CPEB2, LRRC72, AHCTF1, PDXDC1, NPAS4, TFCP2, SLC24A2, CRYBG2, ZIK1, PTPRD, AK2, FHIP2B, AKAP9, BTRC, RNF183, MEF2D, KIF7, CPA5, CBL, ABR, ZNF304, FOXJ1, ERVMER34-1, EHBP1L1, SLC45A2, MARCO, TLE1, PRKCG, PGA3, TRAPPC9, ASXL1, ZSCAN16, ANXA11, BRCA1, SFTPA2, BAHCC1, IKZF4, TMEM129, GTF3C2, TMEM121B, S1PR5, RPH3AL, ZNF107, BIN2, ZMYM3, ATP2A3, LPIN2, ASXL2, MATK, ZNF232, CCDC154, IGF2, MSH3, MGST2, SSH1, ASTN2, PLXDC2, PCDHGC3, IQSEC1, WDR24, ICAM1, CDK20, GAREM2, RPS3A, KIF3C, ZNF141, U2AF1, RBM15B, FRMPD4, NUDT9, FZD2, CHDH, F13B, NLRP7, SMG9, NOBOX, ALDH1L1, ZNF253, PADI2, ESRP1, IGF2BP3, ALOXE3, TYSND1, UBR4, RPS6KB2, HTT, FICD, COL12A1, DDX17, HK2, PPARGC1B, PMS1, TMPRSS12, WDR62, CPEB1, TMEM132B, SH3BP2, PLXNB1, MSL2, USP8, CACNG3, STPG4, TENM4, C5AR2, PCDHGB7, ZNF827, KHDC4, PSMG3, NPAS1, ZNF699, PLLP, HTR3E, POLR2A, GRIP2, USP13, GABRA4, ZNF90, NCOA5, LRP4, MLXIPL, TMEM52, ZNF248, OLFM1, ATP6V1H, FLRT2, RDH11, PAK2, CEP57, OASL, ARHGEF10, ICAM3, ARRDC5, FBXW10, MRPS30, LYST, FRMD3, ARHGAP39, UBE4A, GRIN2A, LRP10, NOD2, TRIO, PPM1D, WDR81, NRL, ILDR2, MYH11, RBBP8, EHMT2, USP42, PMM2, PDCD1, NRIP1, CCDC40, FCHO2, FIZ1, ZSWIM8, ZNF493, NIPA1, FOXG1, PLPPR5, BCL9L, ODF1, SLCO4A1, ZNF687, ZNF25, BRCA2, BCORL1, PRR27, PLPPR3, C6, TRIP11, BEX3, CABIN1, ZNF512B, TSNAXIP1, PLA2G4F, PARK7, ARSD, ITGAD, DSC2, CDC73, TMCO4, TEX13C, HNRNPK, CAMTA2, VPREB1, RHO, BCKDHA, CCNA1, MAFF, EPHA4, EPG5, XPOT, EIPR1, SLC52A2, GSPT1, FRMPD3, UNKL, ZNF551, JMJD1C, N4BP2, DBX2, BBS1, SKOR2, MAP3K6, SELPLG, AMOT, WBP2NL, ITGAV, DYNC1I2, MOG, CYYR1, ZNF616, TPST2, CLPX, GXYLT1, CD7, MLLT3, RUFY1, AK5, VCF2, LRRC43, ARHGEF11, STAG2, DNMT1, HAVCR2, KCNN3, PLEKHA7, IFNAR2, PRRC2A, TRPM1, CCDC92, HMGA2, NOP9, MTMR11, DZIP1, INPP5J, DMKN, PIH1D1, ZNF891, CDC20B, RPF2, FAM168A, YY2, PLEKHA1, CYP17A1, CRACD, LRRC75A, ZNF732, DMRTC2, HNRNPA0, TET2, ZNF226, HK3, RRP15, ZFR, FDPS, IWS1, PICK1, ZNF530, NLRP11, COL1A1, MSH4, MRTFA, SEMG2, SMC3, ESRP2, REXO1, GRM8, ZNF804B, POU6F2, SLC18A3, KMT2B, MYO1A, NEXN, TPTE2, SOX5, MECOM, ETV6, EIF2AK4, MIA3, SSTR4, IRS2, TARS2, ZNF362, CIITA, CTNNA1, IL12B, ELP5, DCAF12, ZNF737, MFSD8, ZNF681, DRAP1, TSHZ2, ZC3H11D, ZNF746, CACNA1G, NT5E, GP9, NPC1L1, SLF2, SBSN, ZNF852, SLC25A33, XKRX, LUZP4, DMD, CTR9, HGF, CDKN1A, BCOR, LMNA, SLC9A1, THAP9, GPM6B, ZNF671, CREBBP, FLCN, ENAM, RBM12B, DPPA3, F8, PPP1R12B, TMTC4, ASPM, VPS13B, ENTPD4, AR, TFF3, CLRN1, MYC, FMNL2, HEATR5B, ARHGAP40, NUP50, ZYX, GLMN, SLC26A1, DIP2C, HLTF, ZNF282, CDKN2A, DEPDC5, FAM120B, SPOCK1, LMAN2L, IQGAP2, PPP4R3B, GFY, RNF103, RNF145, CHEK2, FBXL3, HNRNPUL1, FGA, MATN4, MAST3, FOS, ASCL1, VPS9D1, BRD2, UNC80, RABL6, KCNH8, XPC, CELSR2, TMIGD2, APEX2, PRKN, MAP2K1, MACF1, MAP1B, MAPK7, OGFR, ZNF549, ENPEP, AASS, SF3B1, FARSB, CPXM2, MTCL3, PDS5B, PRELID3B, ASXL3, WWP2, CEP76, LRRC69, RBP3, CAMSAP3, ZXDC, PLPPR1, MED25, TSPAN17, PRKACG, CRIP2, RBM48, PBDC1, DHH, COL3A1, LCE4A, IVL, ZNF596, IL36RN, ZNF800, RRP9, PRPH, ZNF628, MINK1, TJP1, ZNF484, USP6NL, H3C6, H3C12, GLYR1, CYP11A1, HSPB8, REST, ALDH1B1, CCDC18, FIGNL1, MLLT10, USP9X, PRICKLE4, PBRM1, DCAF13, FKBP6, IRX3, ADAMTS2, CCKBR, PRKCSH, TSGA10IP, UBXN10, MAGI1, EPHB2, DCUN1D1, FLT3, CAPN7, ENDOV, KCNC4, PRKG2, CFAP65, ABCA12, PROM2, ACSL1, RING1, NBEAL2, SASS6, BTBD7, GCM2, PLPP2, DPP3, HEATR6, ANK2, ZNF71, RETREG3, DSCAM, AGER, MAGEA4, ZBTB10, DPYSL5, ITGA7, NOVA2, CD8A, HARBI1, GDPD4, PIANP, TBC1D10B, SURF2, FOXI1, SCYL3, ZNF691, LAMB1, KLB, BRD9, BPGM, WFIKKN2, ZNF700, PIGS, SETBP1, EP400, ZNF721, CYSRT1, CDK5RAP2, WRAP53, PER3, ELMO2, ARMH4, STXBP5, TRPC1, EGR1, RPTN, KMT2D, RTL1, TEC, ZNF766, CEP112, ATXN2, PRR36, NCAPD3, BLM, DLGAP3, ELF1, ATP6V0A1, TUSC3, RBMXL3, RSBN1, TACO1, GPT, MAP3K5, LARP6, TBP, DHX34, GUCA2B, AZGP1, SCNN1G, CEP104, GPR135, UBE2A, NFE2, ZNF674, ZNF688, FOXP1, MYT1, SPATA31H1, ZFP82, RSPH6A, LILRB5, ZNF148, POSTN, SASH3, CSTF3, PASK, IGSF9, MGAM2, DNAJB11, RXYLT1, ZNF79, HTR5A, THAP12, PWP2, PLXNA4, ISM2, CARMIL1, PHF8, TMEM219, FASTKD3, NUS1, ITGB4, PLCH1, CASP8, CATSPER4, WDR36, ACKR1, ZNF595, PIK3R6, HELZ, FHL3, LIPG, GLB1, ANKRD42, DGKZ, ATG16L2, RETNLB, BLTP2, TENM2, PIEZO2, RAD54L2, KLHL35, SOX10, CADPS2, HEPH, ITGA11, ZNF844, DGKK, DSTN, ZNF823, NPM1, ZNF17, ZNF675, BAZ1A, RPL32, ABL1, PLA2G4E, LCAT, SEMA3G, CDH15, CCDC102A, PCDHGA1, CACNA1E, PDYN, MNDA, ZFYVE26, TSPOAP1, OSBP, BMPR2, KALRN, CUL9, SRSF2, MPL, BMS1, SEZ6L2, TSKS, GAN, BOD1L1, MYH1, CEBPA, SEC24B, TMEM82, PHLDA1, SLC2A13, MFHAS1, IFT81, CEACAM1, ZNF624, ANO3, FSCN3, EML3, CSTF2, DDR1, CNGA4, FLG2, CRYGC, VPS51, ZNF678, CREBZF, ZNF235, CCL18, ZNF816, TRPM4, PROSER3, POU4F3, ZNF43, SLCO2A1, FAR2, SECISBP2, C3, KEAP1, LCA5L, CA9, PAG1, SH3PXD2B, SLC25A45, CDH1, GARRE1, LRP6, APBB1IP, APP, CACTIN, PTCH1, AHSG, ZNF649, TEKT5, ZNF648, TAF1, GPR19, LRRC32, UBE3A, ADGRE5, UTP20, CLOCK, DEK, ANKRD61, GDAP1, INPPL1, NDUFA10, ADPRHL1, ITIH6, KHDRBS3, TEX15, ALDH2, POLR3B, SLC39A6, RNH1, STAT3, ZFHX2, SLC45A1, IL4I1, DIXDC1, ASTN1, STK32C, DOT1L, ZNF91, TNRC18, ATN1, PCDH18, CFAP251, MARK2, OGDHL, ZNF160, E2F8, ROBO1, MGA, CRLF1, CYLC1, SMIM8, PDXP, FAM184B, NHSL1, FRY, EIF4H, ATXN1, DDB1, AASDHPPT, EPN1, ZSCAN26, EMC3, ZNF394, KIAA0040, CHRD, OLFML2B, RAD51AP2, CYP4F8, ESYT1, GRID1, SMCHD1, MMS19, CACHD1, VCP, SPEG, ATAD2B, PATJ, IDH1, GDF5, FANCM, ZBED5, SMO, PXDNL, NBAS, ZNF223, FBRSL1, PIGN, KAT6A, OSBPL5, GCNT2, ZNF629, COL4A2, APOA1, ZNF709, LIPE, CASKIN2, THEMIS, ERICH1, NMUR2, JPH3, CHD2, ZFP62, ZNF532, CMTM3, CRTAP, IKZF1, NFIX, ODAD2, THYN1, PNPLA2, ACSF2, ACTN2, TBC1D9, LRRTM2, ZNF521, C2CD2, RNF222, PKDREJ, JAK3, ESX1, BCL2L10, HNF1B, HRC, BNIP1, TNS2, AGAP1, HLA-F, PRR12, PCDH7, LCE1F, TSPYL2, APOA5, PCSK7, CUX1, CYP4F3, SCNN1A, CHTOP, MRGPRG, ABCF1, FASN, DIAPH1, PRAM1, DSP, RBM6, ENAH, CGN, ZNF347, ARHGAP24, MYH7, PCK1, SEMG1, CNOT6L, UBXN11, C16orf78, FES, PRORP, NLGN2, CDK10, SLC26A9, ZBP1, NOTCH3, TROAP, FPGS, ESCO2, SHANK1, ZNF609, ZBTB43, PCDHGB6, PLOD2, PYROXD2, LRRC8E, TRIM32, NOP2, SMC1A, ITSN2, ARHGEF28, USF3, TLN1, P2RY10, TRIM9, ZNF267, RASAL1, NF1, DLL3, SNTB1, NIBAN1, ADO, LARP1, FLT4, APOC4, FLVCR2, POLR1E, MDGA1, GPR179, RPGRIP1L, ZNF461, MUCL3, PRR16, MASP1, MAML3, AZU1, ZNF184, ANGPTL4, ASPDH, WDR6, ST3GAL2, HDAC9, PDE5A, COL11A2, SON, PAQR6, SCUBE3, ZNF726, ADAMTS17, LRRN4, NOTCH1
Column: 41375_2021_1318_MOESM7_ESM.xlsx-S12-Variants-Unnamed_6
Caption: cluster 1, 2 and 3, respectively (Fig. 5B). In order to integrate genomics (Table **S12**)  Table S12

Genes (29): USP6, BRAF, NF1, PRDM7, DICER1, CUX1, UHRF2, MAP2K4, HK2, DDX11, CKMT1A, PTEN, BRCA1, DDX23, COX10, BAK1, SKP2, DDX18, BMP2K, DDX19B, CDK8, TPTE2, DDX19A, RAD21, EIF3A, COX11, UBE3A, CHEK2, KRAS
Column: 41375_2021_1318_MOESM3_ESM.xlsx-S2-Rescued-Table_S2_Rescued_genes
Caption: NextSeq550/HiSeq2500, Illumina. A detailed description is reported in the Supplementary Methods and Tables S1, **S2**  Table S2

Paper: PMC8478658
